Paper: PMC7521035
Gene lists read by software from the paper's tables and supplementary files (Rummagene). Names were converted to human gene symbols, whatever the organism studied; row order is not kept.

Column: CG-21-224.nxml--Unnamed_0
Genes (5): KCNK18, SCN1A, SCN2A, STX1A, TRPA1
